Gene lists read by software from the paper's tables and supplementary files (Rummagene). Names were converted to human gene symbols, whatever the organism studied; row order is not kept.

Genes (11): ARL17B, ARHGAP27, LRRC37A3, ARL17A, LRRC37A, L3MBTL2, KANSL1, PLEKHM1, NSF, GOSR2, LRRC37A2
Column: 41598_2024_61753_MOESM1_ESM.xlsx-Sheet1-Gene_ID; 41598_2024_61753_MOESM1_ESM.xlsx-Sheet1-hgnc_symbol

Genes (7): ARL17B, MAPT, CRHR1, NSF, PLEKHM1, KANSL1, LRRC37A
Column: 41598_2024_61753_MOESM2_ESM.xlsx-Sheet1-Unnamed_0

Paper: PMC11091082
